Paper: PMC6861296
Gene lists read by software from the paper's tables and supplementary files (Rummagene). Names were converted to human gene symbols, whatever the organism studied; row order is not kept.

Column: DataSheet_1.docx-3-Gene_Symblo
Caption: RNA were assessed by the NanoDrop ND1000 Spectrophotometer (Thermo Fisher Scientific, Waltham, MA, USA) (**Table S1**)  Click here for additional data file
Genes (20): BICD1 CAPZA2 CD2BP2 CLIP2 DMP1 EHD3 FCSK HGH1 IFNA14 IFNA7 LBH POLG2 REPIN1 STEAP3 VPS53 ZFP82 ZKSCAN5 ZNF648 ZNF716 ZNF735

Column: DataSheet_1.docx-4-Gene_Symblo
Caption: RNA were assessed by the NanoDrop ND1000 Spectrophotometer (Thermo Fisher Scientific, Waltham, MA, USA) (**Table S1**)  Click here for additional data file
Genes (18): B3GNT7 C2orf81 CMTR2 DIDO1 FSHR GPRIN1 MT-ND3 MT-ND4 PRDM2 PRDM9 RAB5C RGS16 RNF122 SDAD1 SLC18A1 SLC6A1 SPOPL TBC1D22A
